Source: Rummagene, which extracts columns of genes from supplementary tables. Genes are given as human symbols even where the study used another organism, and not in the table's order.

Genes (6): DOCK2, FHIT, GBE1, HIBCH, MAP3K20, WIPF1
Column: biology-15-00227.nxml-Table_4-Gene

Paper: PMC12897076
